Source: Rummagene, which extracts columns of genes from supplementary tables. Genes are given as human symbols even where the study used another organism, and not in the table's order.

Genes (225): AARS1 ABCA1 ABCA4 ABCC8 ACAT1 ACVRL1 ADGRV1 AIG1 ALG8 AMD1 ANKLE2 ANKRA2 ANOS1 APC AR ARID2 ARMC6 ASL ATF2 ATM ATP2C1 ATP7B BAP1 BARD1 BCOR BLM BRCA1 BRCA2 BRIP1 BTK C20orf96 CACNA1E CACNA1F CARS2 CCDC14 CD40LG CD46 CDH1 CENPA CEP290 CERS4 CFTR CHD7 CHEK2 CHM CLCN1 CLCN5 CLCN7 CLDN19 CNGB3 CNIH1 COA1 COL11A1 COL2A1 COL4A5 COL5A1 COL6A1 CREBBP CTDP1 CTNNB1 CTRC DBT DDX31 DEF8 DES DICER1 DMD DNA2 DNM1 DPYD DVL3 DYSF EPC1 EPG5 ERCC8 EYA4 F13A1 F5 F8 F9 FANCA FARS2 FAS FBN1 FERMT1 FERRY3 FGB FGFR1 FGG FKTN FOXP1 GAA GATA1 GBA1 GDAP1 GLI3 GPR143 GPR179 GRIN2D HADHB HFE HGD HJV HSPG2 IDNK IFNGR2 IGHMBP2 IKBKG ISCU KCNH2 KCNQ1 KIF14 KLHL20 KMT2A KNTC1 LDLR LMNA LRP5 LSS LTO1 MAPK12 MBD5 MEF2C MGST1 MIP MLC1 MLH1 MMUT MSH2 MSH4 MTM1 MTRR MUTYH MYBPC3 MYH7 MYO15A MYO6 MYO7A NBAS NDUFAF5 NDUFAF6 NDUFV3 NEB NF1 NIPAL2 NPC1 NUP93 OAT OCRL OFD1 OTOA OXCT1 PALB2 PARP1 PAX6 PCCA PCCB PDE6B PEAK1 PHEX PISD PKD1 PKD2 PKHD1 PMM2 PMS2 POLD1 POMGNT1 PROM1 PRPF31 PSAP PTCH1 PTEN QDPR RAB38 RAD51C RARS2 RB1 REC114 RPS19 RPS6KA3 S100PBP SCN5A SEMA4D SERAC1 SERPING1 SF3B4 SIRAL2 SLC12A3 SLC20A2 SLC40A1 SLC6A1 SLC7A7 SLC9A6 SMAD4 SMARCB1 SNX25 SOD1 SPG7 SS18 SSH2 STAT3 STAT5A STK11 STRC TASP1 TCIRG1 TFR2 TH TMEM107 TNNT2 TP53 TRAPPC2 TREM2 TRIM21 TSC2 TTC7A UNC13B UROS USH2A VWA8 WAS WDR45 YY1AP1 ZGRF1
Column: 13059_2023_2936_MOESM1_ESM.xlsx-Table_S1-Unnamed_7
Caption: using a variety of techniques, including RNA-seq, minigene splicing assays, and RT-PCR. We identified **1**  Additional file 1: Table S1. Experimentally validated variants from SpliceVarDB used to train and test Introme. Table S2. Variants experimentally validated using RT-PCR for splice-altering changes by SA Pathology. Table S3. Features in Introme. Table S4. Variants used for allele frequency assessment

Paper: PMC10190034
